Paper: PMC9486077
Source: Rummagene, which extracts columns of genes from supplementary tables. Genes are given as human symbols even where the study used another organism, and not in the table's order.

Column: DataSheet2.xlsx-Table_S4-Table_S4_The_overlapping_targets_between_the_compounds_form_danelion_extract_and_TNBC
Caption: Click here for additional data file
Genes (76): ABCB1, ABCG2, AHR, AKT1, ALB, APEX1, AR, AURKA, AXL, BCL2, CA9, CASP3, CCL5, CCND1, CDK1, CDK2, CDK7, CHEK1, CHEK2, CREBBP, CTNNB1, CTSD, EGFR, EIF4E, ERBB2, ERCC1, ESR1, ESR2, ESRRA, F3, FGF2, FGFR1, FGFR2, GSTP1, HDAC9, HSP90AA1, IGF1, IGF1R, IGFBP3, ITGB1, JAK2, KDM5B, KDR, KIT, MAP2K1, MAPK1, MAPK14, MAPK3, MAPK8, MCL1, MDM2, MET, MMP9, NFKB1, NOS2, NR3C1, PARP1, PDGFRB, PGR, PIK3CA, PIK3CB, PIK3CG, PLK1, PRKCA, PTGS2, PTK2B, PTPN11, PTPN22, RAC1, RELA, RPS6KA3, SERPINE1, STAT1, STAT3, TNF, VEGFA
